Paper: PMC3326551
Gene lists read by software from the paper's tables and supplementary files (Rummagene). Names were converted to human gene symbols, whatever the organism studied; row order is not kept.

Column: bcr3051.nxml--Marker
Caption: multivariate analyses are detailed in Additional file 5, Table S4. On multivariate analysis (Table **3**)  Multivariate analyses of 34 antibodies for interaction with chemotherapy armAF6AngiogeninAurora ABCL2α-Cateninβ-CateninCAV1CD10CD44CK5/6CK8/18CK14Cyclin D1E-CadherinEGFRERFGFR1FHITGATA3HER2Ki67METMoesinMUC1P21P27P53P-CadherinPRPTENTACC2TACC3TAUTOPO2A
Genes (19): AFDN, BCL2, CAV1, CD44, EGFR, ERBB2, FGFR1, FHIT, GATA3, IFI27, KRT14, MAPT, MET, MME, MUC1, PTEN, TACC2, TACC3, TP53
